Gene lists read by software from the paper's tables and supplementary files (Rummagene). Names were converted to human gene symbols, whatever the organism studied; row order is not kept.

Genes (6): BMF, LGR4, MITF, NDP, PTEN, TNFRSF1B
Column: biomolecules-11-00747.nxml--Target
Caption: MiRNA regulates bone metabolism by regulating osteoblast and osteoclast differentiation. (**Table 1**)  MiRNAs that are involved in osteoclast regulationTNFRSF1BLGR4BMFPTENMITFRhoAND

Paper: PMC8156890
